Paper: PMC13684689 (part 2 of 2)
Source: Rummagene, which extracts columns of genes from supplementary tables. Genes are given as human symbols even where the study used another organism, and not in the table's order.

Column: media-3.xlsx-Table_S3A-Unnamed_3
Genes (20): OGG1, STK17B, RNF31, TYW5, RPS3A, CAND1, EEF2K, DOHH, EIF4A3, KTI12, SYK, CHD1L, DNM1, RNASEH1, TPPP3, ATAD1, RACK1, DUSP3, PNKP, OSTF1

Column: media-9.xlsx-Table_S9A_ii-Supplementary_Table_9A_ii_--_Serum_proteins_quantified_with_the_Olink_Target_96_Mouse_Exploratory_platform_Benjamini_Hochberg-adjusted_Wilcoxon_rank-sum_tests
Genes (86): TNF, IL10, CXCL1, TGFB1, IL17F, CNTN4, CA13, KITLG, IL5, GHRL, FAS, CSF2, NOTCH3, ITGB1BP2, DLL1, ACVRL1, RGMA, NTF3, MIA, HGF, S100A4, LGMN, SNAP29, CCL3, DCTN2, PRDX5, PDGFB, ERBB4, GFRA1, CRIM1, FLRT2, CCL20, MAP2K6, CASP3, DDAH1, TNFSF12, TPP1, CNTN1, ENO2, ITGB6, PLXNA4, DLK1, IGSF3, GDNF, CANT1, VSIG2, QDPR, EDA2R, FOXO1, RIOX2, PLIN1, FLI1, EPO, YES1, TNFRSF12A, PARP1, CLSTN2, ADAM23, FSTL3, TNNI3, IL17A, WFIKKN2, AXIN1, VEGFD, APBB1IP, IL6, NADK, EPCAM, SEZ6L2, AHR, CCL2, LPL, TGFBR3, FST, CDH6, CCN4, CCL5, CXCL9, CCN1, CLMP, PPP1R2, TNR, MATN2, GCG, CPE, PAK4

Column: media-10.xlsx-Table_S10A-Unnamed_5
Genes (1682): CSF1R, RTN4IP1, CMIP, TCEA2, UTS2B, TDP1, TMUB1, AMY2A, SYNE2, GMFB, NUTF2, MAGEB10, LY6D, YTHDC1, PADI2, GSPT2, SDCBP2, FOXP4, UGT2A1, GC, POFUT1, EED, RPS14, TBC1D20, USP14, DNAJB4, EIF4H, MALT1, PGAM4, VIL1, DERL1, SIGLEC6, MAP2K1, HMG20B, PTER, TERB2, PANK3, FZD4, KLHL7, SCIMP, CHRD, TNFAIP3, PNKP, RTCA, STAU1, TRIM3, SYK, SNRPB2, ECI1, ATG3, HSD11B1, DNM1, ZFAND2B, NDRG1, TGFBR3, TFB1M, CSTB, OSTF1, GPI, ARHGDIB, TATDN1, HTATIP2, MINPP1, SNRPE, HSPA1B, SNX4, ARL6IP1, AGR2, CRLF2, RAB17, MICAL1, RPS3, NOTCH2, NDST1, RAB5C, DLX3, A4GNT, DAPK1, NHERF1, RBL1, HS6ST1, ANXA2, OGG1, DDX1, C14orf93, UNC45A, ACAT1, CAB39, UCHL5, UBASH3B, FAS, ANP32B, CREB1, XPO5, PPM1M, SMURF2, DUT, NAB2, ACADVL, ANKRD16, ICAM5, RIOX2, LST1, DPCD, MFAP1, PRKCI, PFKM, GABARAP, NUDT3, NDP, RAB2A, INHBA, PTPRR, PRDX3, DUSP16, UBE2G1, CD84, TNFAIP6, EHF, CTDSP1, MECP2, S100A5, CASK, JAG1, GLCE, PTS, TSG101, HMGCS1, AP1B1, HSF1, PPP3R1, TLNRD1, HNRNPLL, LEFTY2, HAAO, NSF, SLC14A2, COX4I2, SIRT3, RAB27A, SDHAF1, GLUD1, MVD, IRAG1, GCG, FXYD6, UBE2H, FRG1, RPL11, GSS, RECQL, MCTS1, C1QTNF9, YWHAZ, LDHA, RELL1, HMX3, MAGED1, AHSA1, ZNF180, TAX1BP3, LGALS3BP, TNFRSF12A, PSMD11, IFIT2, CTRC, SNRPA1, TBCB, XPNPEP1, HIBCH, STK17B, SH3GL3, PIP4K2B, CA13, NEFL, MCL1, GRHPR, EMC10, EEF1AKMT1, AK2, CFC1, BGN, NTN1, FAM229A, VIM, CDH1, INPP4A, PCK2, CHST5, SPTLC1, DUSP26, DIABLO, ANXA5, POLR2K, EXOSC5, CKMT1A, AOC1, RAPGEF1, VTN, SULT1B1, AKR1B10, STUB1, SUMO3, RPS6KA6, OMD, LYN, DSTN, TAGLN, METAP2, SUMO2, NEIL2, TCP1, ARHGAP1, TYRO3, CYB5R2, HSPA13, LDLRAP1, NDRG4, RPS6KA1, HDHD2, NRSN1, GSC2, LMNB1, SPEF1, UBE2K, TXNDC12, NSUN6, ZNF264, ARHGEF1, ATP5PO, SGK3, ALAD, TMEM25, ALDH1A2, ENPP7, PIR, PRPF19, TIMM8A, GSR, EIF5, NIT2, ARFIP1, HMGCL, MAST4, IP6K1, ECH1, CHD1L, NOSIP, GTF2E2, CD209, LRP1, RAB8B, ISLR2, SCARF2, DAG1, CAPNS2, POR, DUSP3, PGK1, UROD, GMEB2, SEC22A, PIWIL1, SYT6, RGS21, GLT8D1, GRIPAP1, TMED9, CD27, SHISA2, CRH, MAPK10, ELK3, GALK1, TCEA3, LPIN1, INSR, CETN2, COL13A1, PGLS, SST, CASP3, ENAH, TYMP, SENP8, NDUFAF1, CDKL2, MAN1A2, UFC1, SULF2, SFTPD, LHCGR, EIF5A2, TSHR, ZNF526, MCF2L, YWHAQ, ARF4, AGFG1, AGO2, ACP2, PRDX6, MRPL1, BMP1, EEF2K, MYL5, RANBP3, PEBP1, HBZ, FKBP1B, WARS2, CSRP2, IVD, GREM2, PLCD1, ALDOA, FLT1, HEBP1, NET1, PLEKHA1, AACS, FKBP3, MCEMP1, CTNNA3, RBM24, TKT, ABR, EIF2A, HINT2, NSMCE2, SNX12, MRPL55, GARS1, NAE1, ALDOB, GNAS, ACADS, DOK2, RPS4X, PLA2R1, PMVK, HNRNPA1, IL25, LACRT, SPOCK3, FSCN1, RGS13, SDHB, LGSN, TBP, DNASE2B, RDX, KLRG2, CCNH, RER1, GET3, SLC27A2, CTSD, LRRC4C, ASAH2, HAGH, NRXN1, LRRC74A, IFNA1, PPCS, NXF1, S100A4, TMA16, ADPRH, GAGE2A, PDIA6, RAB3D, OXCT1, C20orf173, KIR2DS2, COMMD10, HDHD3, AOC2, HAT1, HEMK2, HYAL4, ETV4, TBPL1, NMRK1, NAA20, IL4I1, CALCR, PTP4A1, EPHA10, ACP1, GRAMD2B, SULT2B1, CAPZA1, SIRT2, N4BP2L2, DTD2, ARPC1B, MRM1, ATP5MF, EMG1, DHX9, MDH2, NUMB, CTDSPL, LANCL1, DBI, ABL1, RP9, PSMD9, PPID, CMTR1, YARS2, GNAI3, KPNB1, MARS1, CEP43, PDCL2, RPS6KA3, ABL2, PPIG, HSDL2, MYL4, GDF5, RPRD1B, ATG5, DMRTC2, YARS1, KRT20, DHX58, CCN1, MRPL2, TALDO1, CTRL, EYA2, SDF2, ENTPD1, PRMT3, LRRC52, CLIC1, SDHAF2, CBX7, PARK7, ANKRD63, XRCC6, AIFM1, MRPL14, DHFR, ADSL, OXSM, SULT1A3, SDF2L1, DPYSL2, RBP1, HSPA8, FCRL4, CD5, NAP1L2, AFAP1L1, STMN1, FDPS, THPO, GSTK1, TCEAL7, PUDP, IL36G, DIAPH1, ARC, TPST2, DUS2, HNRNPK, MAPK6, ADA, PDHB, IL12RB1, PTEN, REG3A, FAM221A, HMGB2, TES, RCAN1, SUN5, TBCEL, TIGAR, RAB3C, PRDX1, PON2, DIMT1, SEMA6C, FKBP5, TOMM20, TRMT112, FUCA1, IMPACT, CRKL, EIF4G1, RBPMS2, CUL3, PEA15, SHISAL2A, PITPNM3, VEGFD, PAPPA, GULP1, MYZAP, GYG2, GSTA2, TPPP, TWF2, ALPP, UCK1, BLK, MAP2K3, MSX2, NT5DC1, INA, NRG2, RASSF2, FGF7, CAMK4, LILRA2, SRPK2, RAB3B, GALE, TRABD, CLIC2, CCL28, PSMB9, PRPS2, DAPK2, CTSK, UPP1, FLNA, UGDH, NSFL1C, GPCPD1, ILKAP, PAK6, SERPINA6, WBP1L, RBL2, SERPINH1, RNF141, PACSIN1, EPO, MPG, RERG, CPQ, TENM4, LRRTM4, KIR3DL1, RBKS, SYT13, SDC3, OXSR1, ANGPTL1, CRIM1, GH1, HPRT1, IL18, TYW5, HMGB1, UBE2V1, PDPK1, NDRG3, PDE11A, FZD9, SSMEM1, UBA3, FAM20C, IER3, CRIP2, SRRT, FBL, BDH2, NELFE, LRP1B, GIMAP7, CSTF1, SPG21, EMC4, PSMB2, IFNGR1, SMAD5, DPYSL5, LMOD1, TPMT, HNRNPAB, RGS1, SLC35G2, CXorf38, BTN3A3, NGF, VAPB, MEP1A, EID3, TBX3, NRG3, KRT72, MAPK9, B4GALT2, ACOT13, UBE4A, NAPG, HNRNPDL, ALDH1A3, HLA-G, G6PD, PDK1, PRXL2A, DCUN1D2, MMP13, LDHB, CRK, BCHE, MYSM1, COPS2, AKR1C1, BDNF, ACADM, KLK5, KCNE5, AASDHPPT, SUGT1, PSPC1, ACO1, CMBL, VTA1, HSD17B11, AADAT, LIPG, PDCD6IP, EZH2, S100A8, DEFB115, ALB, ESD, RNF114, INTS3, ISOC1, ARAF, C1orf226, TPSAB1, MMP19, ECHDC1, ATOX1, G3BP1, PRPSAP1, ILF2, MMRN2, HCCS, NPTXR, MGMT, MRM2, ASGR2, GUCA1A, PPM1G, MACROD2, ALPI, COMTD1, TFRC, DKKL1, ADAM32, SARS1, SWAP70, FABP2, POLR2E, PLK1, ZWILCH, MSH2, MVK, METTL2B, SIGLEC12, BTN2A2, POLI, TOP1, UBB, LAMC2, HNRNPA2B1, ICAM4, SPP1, RTN4RL1, GAPDHS, PSMC3, OLFML3, PGM2, C1QTNF5, SPHK2, ARHGAP24, SH3BP5, ASPN, ENTPD5, FGFRL1, FRRS1L, UCHL1, ST6GALNAC2, CSRP3, SEZ6L, KCNRG, NATD1, GJA8, SULT1E1, ACYP2, NME2, PSG8, ACSF2, MAPRE3, ANXA4, PITX2, CHST15, SNRPA, TXNDC5, LACC1, H2AC1, EIF4EBP1, CA1, RPS6KB1, HDAC8, TMUB2, FAM209B, PDYN, LIMD1, EPHB2, ARF6, HSD17B8, TXNL4B, TSN, KIR3DS1, BCCIP, SCIN, AKR1A1, OLFM2, PAIP1, NUDT15, CISD1, ST6GAL1, SOD2, APOA1, NOTUM, CHEK2, KERA, PSG4, DNASE1L2, SUMF2, KPNA2, CST5, SRP19, SNX1, YWHAE, PTGS2, EIF3J, ZNF276, SH3GLB2, SPARC, CD200R1L, SIRAL1, NRBP1, MTHFD1, PI15, UBE2Q1, PRKCA, MAGEA10, PABPC4, PCOLCE, RNF148, WDR48, SYT8, GINS1, MAPRE1, NLGN1, COPE, BTK, PRKCSH, DDX19A, RCAN2, MRPL12, ELMO1, ANG, KCTD10, BOLA2, PGM1, THG1L, HECTD3, PAFAH1B3, C1QL3, RACK1, TNFRSF13C, IL22RA1, RNASE6, TRIM54, PTRHD1, CPTP, DAPK3, NDUFAF3, TREML1, NEK7, FZD5, SSU72, SRI, GAB1, SEPSECS, PDZD11, UBE3A, MUL1, TCF4, GSK3B, TPI1, NTF3, APRT, UGT1A8, GALK2, MDH1, EEF1G, RBM23, APOC1, MAPKAPK3, UNC5D, RSPO4, DTX3L, HEXIM1, OTULIN, CST4, AGT, ST8SIA3, TGFB3, GLS, CAST, NT5E, NMT1, DFFA, GSTA3, ZCCHC17, RAB4B, USO1, HOMER3, IL26, RBP4, PLXDC1, CDK2, SCP2, FNTA, BECN1, S100A7, HSP90AB1, ALDH3B1, ETV5, NECTIN4, CRIP1, TMEM38B, PRAME, ALDOC, EPOR, RRAS, NME1, APMAP, HSD17B7, FASN, VASP, EFNA2, FABP1, XYLB, SUMO4, B3GAT3, NUDT11, KCNMB3, ACY1, TARDBP, MARK3, KIT, CPA1, ELK1, FAM3D, RPA2, ASPRV1, ZFYVE27, LPO, USP4, SEMA6D, MRPL58, PRKCD, THAP4, GOT1, LMAN2, IFNA2, CUZD1, GCDH, GNAI1, ENG, RELT, HS3ST5, COPS5, ATF5, GEMIN7, ACADSB, ULBP2, GDI2, AP1G2, TFCP2L1, EIF4A3, FAHD1, PNPLA2, NDUFB10, VEPH1, NMRAL1, IGDCC4, P4HB, SYT17, PHOSPHO2, OSBP, PGA4, STMN2, GHRL, HECW2, PCDH9, NPPB, SHC1, RRAGC, PRG3, ENPP2, CFL2, SMTN, XRCC4, PDE5A, YWHAH, DPY30, SIGLEC1, SLC6A9, CDX1, PHGDH, IL21R, AKT2, PYGL, RTF2, CYB5R4, PRDX5, KLK14, PPP1R8, F5, CADPS2, CDC34, TIMM23, PIM2, ZNRF3, AFM, MAGEA6, GMDS, EIF4G2, SERPINF1, GIP, DIPK1C, ATP6V1F, USP1, LCK, VHL, CD300LB, VAMP2, LPL, RNASE1, TMEM230, BCL10, TBC1D22B, AKR1D1, KAT2A, MAPK1, PIAS4, PPP1R2, KLHL2, STXBP6, FGF2, HSD17B10, LIN7B, OSBPL1A, AMIGO2, PREP, SMS, REXO2, AMBP, DNAJB1, TNFRSF25, CCDC97, SLC3A2, GGA1, GTF2B, DMRTB1, CHEK1, S100A9, DLL1, C3, FBLN5, RABIF, PPA1, GRB10, CAND1, ARID3C, GRPEL1, CLEC2A, EYS, TSEN15, MMP2, PTGES2, RIDA, GRIK2, LCN8, MEIS2, CYTH3, CD46, FCRLB, PTK6, ALKBH2, PGLYRP1, MRPL28, TENM3, RAF1, ENO2, MTAP, PRRT2, MVB12B, PIP4K2A, UTS2, CNGA2, INHBC, PDLIM1, HSPA5, TAGLN2, NT5C, HBE1, CES1, PADI4, RIC8A, SERPINA5, TNNI3, ST3GAL1, EFNA1, KIFBP, PFKFB3, HINT1, CNN2, ABHD10, GALNT1, CYCS, NUCB1, EEF1A1, NFU1, IL9, PIK3CG, PTPN9, RIPK2, KLC1, CAT, UBE2V2, HTN1, CABLES2, SLC22A16, ETV7, RPS27A, CST6, NHEJ1, MTHFSD, CTPS1, PSMB3, BTD, ERO1B, ANKMY2, MRPL21, SPARCL1, INPP5B, CHKB, TPT1, DENR, TFB2M, PDE2A, SENP7, CRPPA, BUD31, COMMD1, PRSS3, ZBTB33, MAP2K6, FTH1, GGPS1, PITX3, ADCYAP1, PDHA2, ADK, NECTIN1, RPS3A, PGM5, HK2, PTPN13, HSP90AA1, PSMB1, DOHH, SRPK1, WDR5, NUBP1, COL5A1, SF3B4, COMMD9, RPP25, RABL3, RNPEP, KIR3DL2, FGD2, SNRPF, CELF2, SAP18, INS, RPRD1A, IFNAR1, GPR107, TSTD1, CLTC, NAIF1, GM2A, STMN3, PTPA, YWHAB, PARP1, DEFA5, MOG, FGR, ACE, TTL, PYCARD, PCDHAC2, SRC, DUSP15, TXNRD1, C6orf58, ACVR1B, PSMA7, UBQLN4, ATG4B, LETMD1, PPIF, VPS53, RAB4A, COL1A1, SIGLEC14, WWOX, DCTD, IFNGR2, GCNT1, CA4, ADSS2, MZB1, MRPL32, SPINK9, DDX19B, GAS6, INSIG1, IL6R, NCR3LG1, SNTA1, UBE2W, HNRNPA0, BICD1, GDI1, CSTPP1, DPYS, NCAM2, ASPA, GUCA2B, USP11, ITM2B, RFC4, TAF12, FSD1, APEX2, IL20RA, HOXD4, DOC2B, DEF6, EMILIN3, PCBD1, CREBL2, PKN1, CMC4, RBBP4, NR3C1, OLFM4, TPPP3, DNAJB12, GBP2, ST13, GPHN, ERO1A, STAT1, CFL1, PET117, KRT19, NIP7, SPI1, SKIL, MAPK8, FARS2, HSD17B4, APLP2, JUP, IFNA8, GSTP1, CCNB2, PRSS27, EIF4A2, WNT11, MAPKAPK5, PPM1D, CKB, ACTN1, PPP2R5A, UBL4A, RAB14, NME4, PILRA, POLM, ETS2, FIBP, MAP3K10, ATG4C, SLC26A11, EIF4EBP3, RPLP2, TOR1AIP1, ARF1, MAP2K5, ATP6V1C1, NTMT1, RFK, IRF9, SPANXN3, PSTPIP1, GEM, ARHGAP6, MAP4K5, SNX8, LILRB3, GSN, SERPINB2, HNMT, CDH3, WFDC11, SIRT6, COX5B, MICU3, NLRP1, CDC25B, NDUFS4, SNTB1, NUDT5, UBE2D4, SCO1, KRT1, PLD5, CMA1, MRAP2, NPLOC4, EIF2S2, SPATA20, GPD1, GMPR2, INSL5, NMT2, RWDD1, BPNT1, MYOC, HSPE1, PAFAH1B2, MTHFD2, PSMA6, GCHFR, C1QL2, GH2, SPOCK1, RTKN, USP22, TEF, SH3BGRL3, PPIA, TMEM154, PTGR2, ACYP1, RAD51, MAD1L1, FNDC4, TPPP2, MAP2K2, EFHD2, DNM1L, ELAPOR1, HBG2, FUT5, RNASEH1, VMA22, CYRIA, KIAA0040, PHF11, NLGN4X, HMGB3, MRPL10, MGAT1, AGO1, PCDH17, CCDC50, PPA2, PNP, OPCML, SETMAR, MYL6, MLEC, GNPNAT1, SNX17, CTSS, NECAP2, PCDHA7, KDM1A, ARF5, ZFAND5, CDH17, MPI, VIT, ELMO2, VAMP7, PFN1, CTNNA1, PPP2R1A, SSBP1, HMBS, CTBP1, FAF2, CTSV, ERCC1, SLC26A5, ACTN2, GDA, ATP5PF, METTL21C, ELP1, RTN4R, ZAP70, IL10RA, ARHGAP45, ABCF3, PRC1, ACP7, PKM, AIMP1, SENP1, LAG3, EPN1, PRMT1, PDCL3, CCDC126, CASP10, TTPAL, GIPC1, LCP1, DCUN1D5, GAL3ST1, PDE1B, NAA50, NDUFB6, RPS19, SORD, PTPN1, USP3, PACSIN3, LSM4, GOLGA7, SH3BGRL, PYGB, MUTYH, HES3, TP53I11, PLEKHA4, PRKRA, PFKFB4, GLYATL2, DLST, ARNT, FAIM, PCBP3, SH3BGRL2, PFKFB1, EHD2, IDH3G, COMMD7, GPR142, DHRS4, APOE, SORCS3, SNX27, C1RL, ATP5IF1, YWHAG, BMF, PIP, ZNF18, RPP40, ACBD6, UBQLN2, PCNA, IL17RB, UNC93B1, AP1S2, B9D2, RAB2B, CALR, HNF1A, NT5C3B, MGAT4B, EXOSC8, LPCAT2, HSPA2, ARL8A, DNAJC1, NAPA, DARS2, ROBO2, CCL3, EMC2, CLN5, RAB35, PGD, C1QC, NKIRAS1, TIMM50, PLEKHA3, NSDHL, PC, LACTB2, FUNDC1, FAM171B, PGRMC2, PGLYRP4, WIF1, APOC3, MARCO, EVI2A, DAPP1, LTBR, AOC3, PRKCB, GBA1, FBP1, LRCH4, BAMBI, ACAT2, CUBN, RNF31, CCDC89, FAM163B, MTMR7, MIEF1, ZPBP2, TIFA, PRKACA, UBE2I, WASL, RPIA, DNALI1, FAM241B, CARS1, METTL26, TRAPPC6B, MLANA, FZD10, EIF3M, CS, PRPSAP2, C3orf18, SEMA6A, REG1B, IFIH1, WSCD2, HAX1, NCAM1, ITPK1, PMM1, MDP1, SEC61G, PPIH, CRYL1, SRA1, GGCT, GRB2, FABP12, POLB, SCGN, USP5, DDR1, ARID1A, PLEKHF2, SLCO5A1, ME1, GIMAP4, UBE2R2, NUDCD3, SNRPD3, SLC25A1, ASAH1, EIF1, ALG2, VAV3, FGFBP3, LGR5, ARPC3, ENPEP, RRM1, LAIR2, B3GAT1, RPS7, SERPINE2, RGS7, NR1D1, SMAD1, SMN1, KTI12, THBS2, NTM, LRRFIP2, EDF1, AGO3, CLTA, DPP4, CFAP298, FOXP1, FANK1, NPFF, UCMA, TLR4, NFASC, ATF3, KIRREL3, HMGA1, MANSC4, VPS4B, CA7, TFF3, PSMD4, RBMS1, PKLR, EHD3, PCP4L1, INO80E, PRPS1, RRM2B, TPSB2, PROS1, COPS8, DNM2, GOLPH3L, MAD2L1BP, ECHS1, CNTFR, SNUPN, CDY1, GPD1L, PAFAH2, ST6GALNAC1, AKR1C4, TNFRSF10D, TRDMT1, SCG5, PNLIP, RAB32, STAT3, DDT, ESRRA, CCL15, CLIC5, GPX7, EHD1, DCN, KNG1, VILL, CAP1, ACE2, USP19, NDUFAF2, MNX1, MAP1LC3B2, CLIC4, AIP, NUDT21, MAPKAPK2, WARS1, XCL2, NGFR, KPNA6, CST1, DCLK3, EIF4EBP2, RAB33A, MOB4, USP2, ERP29, SAMHD1, EBI3, MAX, UFM1, GAPDH, PSMA5, KLRC4, ANXA1, PDLIM3, FER, SHC2, PGP, GNS, DNAJB9, TARS1, IRF8, AMY1A, CSK, ALDH2, AMY2B, NLGN3, SLC16A3, HBB, BPIFA2, FKBP7, UBA6, B2M, ATAD1, HDAC6, MMP8, TP53I3, USP21, TMEM132C, EGFLAM, LRRC75A, TIAL1, DNAJC16, LRP2, EGLN1, ENTREP1, MXRA7, IL15, AKR1B1, CMPK1, CDH15, CETP, DYNC1LI2, SNX11, NABP1, DNAJC4, HSPA6, CCT5, ARHGEF25, PUF60, ZYX, PSMB10, SFN, PAICS, FAHD2A, COPS7B, ASB9, CCL14, RNGTT, CIAO1, ACTN4, PCBP2, CD244, APCS, EVL, DDI2, WWP1, SELENOW, CBR4, PTPN11, PLCB1, ANGPTL3, INSRR, SERPINB13, GNGT2, NUP98, CNN1, KLK7, ASIP, LGALS3, LDLRAD4, PLS1, NME7
